Source: Rummagene, which extracts columns of genes from supplementary tables. Genes are given as human symbols even where the study used another organism, and not in the table's order.

Genes (568): AATF ABL1 ACAA2 ACKR3 ACVR1 ACVR1B ADORA1 AEN AGT AGTR2 AIFM1 AKT1 ANXA6 APAF1 APPL1 AR ARHGEF2 ARL6IP5 ARMC10 ARRB2 ASAH2 ATF3 ATF4 ATM ATP2A1 ATP2A3 ATP5IF1 AVP BAD BAG3 BAG5 BAG6 BAK1 BAX BBC3 BCAP31 BCL10 BCL2 BCL2A1 BCL2L1 BCL2L10 BCL2L11 BCL2L12 BCL2L14 BCL2L2 BCL3 BCLAF1 BDKRB2 BDNF BECN1 BID BIK BIRC6 BLOC1S2 BMF BMP4 BMP5 BMPR1B BNIP3 BNIP3L BOK BRCA1 BRCA2 BRSK2 BTK CAAP1 CASP1 CASP10 CASP12 CASP2 CASP3 CASP4 CASP5 CASP8 CASP8AP2 CASP9 CAV1 CCAR2 CCK CD14 CD24 CD27 CD28 CD38 CD3E CD44 CD5 CD70 CD74 CDIP1 CDKN1A CDKN2D CEBPB CFLAR CHAC1 CHCHD10 CHEK2 CIB1 CIDEB CLU COA8 COL2A1 CRADD CREB3 CREB3L1 CRH CRIP1 CSF2 CSNK2A1 CSNK2A2 CTH CTNNA1 CTSC CTTN CUL1 CUL2 CUL3 CUL4A CUL5 CX3CL1 CX3CR1 CXCL12 CYLD CYP1B1 DAB2IP DAP DAP3 DAPK1 DAPK2 DAPK3 DAPL1 DAXX DBH DCC DDIAS DDIT3 DDIT4 DDX3X DDX47 DDX5 DEDD DEDD2 DELE1 DEPTOR DIABLO DIDO1 DNAJA1 DNAJC10 DNM1L DPF2 DYRK2 E2F1 E2F2 EDA2R EIF2AK3 ELL3 ENO1 EP300 EPHA2 EPO ERBB3 ERCC6 ERN1 ERN2 ERO1A ERP29 EYA1 EYA2 EYA3 EYA4 FADD FAF1 FAIM FAIM2 FAM162A FAS FASLG FASTK FBH1 FBXW7 FEM1B FGA FGB FGF10 FGFR1 FGFR3 FGG FHIT FIGNL1 FIS1 FNIP2 FSTL1 FXN FYN FZD9 G0S2 GABARAP GATA1 GATA4 GCLM GDNF GFRAL GGCT GHITM GNAI2 GNAI3 GPER1 GPX1 GRINA GSDME GSK3A GSK3B GSKIP GSTP1 GZMB HDAC1 HERPUD1 HGF HIC1 HIF1A HINT1 HIP1 HIP1R HIPK1 HIPK2 HMGB2 HMOX1 HNRNPK HRAS HRK HSPA1A HSPA1B HSPB1 HTRA2 HTT HYAL2 HYOU1 ICAM1 IFI16 IFI27 IFI27L1 IFI27L2 IFI6 IFNB1 IFNG IGF1 IKBKE IL12A IL19 IL1A IL1B IL2 IL20RA IL33 IL4 IL6R IL7 INCA1 ING2 ING5 INHBA INHBB INS ITGA6 ITGAM ITGAV ITM2C ITPR1 ITPRIP IVNS1ABP JAK2 JMY JUN KDM1A KITLG KRT18 KRT8 LCK LGALS12 LGALS3 LRRK2 LTBR LY96 MADD MAEL MAGEA3 MAP2K5 MAP3K5 MAPK7 MAPK8 MAPK8IP1 MAPK8IP2 MAPK9 MARCHF7 MAZ MCL1 MDM2 MELK MFF MIF MKNK2 MLH1 MLLT11 MMP9 MNT MOAP1 MPV17L MSH2 MSH6 MSX1 MUC1 MUL1 MYBBP1A NACC2 NANOS3 NBN NCK1 NCK2 NDUFA13 NDUFS3 NFATC4 NFE2L2 NGF NGFR NHERF1 NKX3-1 NLE1 NME5 NMT1 NOC2L NOG NOL3 NONO NOS3 NOX1 NR4A2 NUPR1 OPA1 P2RX4 P2RX7 P4HB PAK2 PAK5 PARK7 PARP1 PARP2 PAWR PCGF2 PDCD10 PDCD5 PDCD6 PDIA3 PDK1 PDK2 PDPK1 PDX1 PEA15 PELI3 PERP PF4 PHIP PHLDA3 PIAS4 PIDD1 PIH1D1 PIK3R1 PINK1 PLAGL2 PLAUR PLEKHF1 PLSCR3 PMAIP1 PML POLB POU4F1 POU4F2 PPARD PPIA PPIF PPM1F PPP1CA PPP1R13B PPP1R15A PPP2R1B PPP3CC PPP3R1 PRDX2 PRELID1 PRKCA PRKCD PRKDC PRKN PRKRA PRODH PSEN1 PSMD10 PSME3 PTEN PTGIS PTH PTPMT1 PTPN1 PTPN2 PTPRC PTTG1IP PYCARD QARS1 RACK1 RAF1 RB1 RB1CC1 RBCK1 RELA RET RFFL RHOT1 RHOT2 RIPK1 RIPK3 RNF183 RNF186 RNF34 RNF41 RPL11 RPL26 RPS27L RPS3 RPS6KB1 RPS7 RRP8 RTKN2 RTL10 S100A8 S100A9 SCG2 SCN2A SCRT2 SELENOK SELENOS SENP1 SEPTIN4 SERINC3 SERPINE1 SFN SFPQ SFRP1 SFRP2 SGMS1 SGPL1 SGPP1 SH3RF1 SHH SHISA5 SIAH1 SIAH2 SIRT1 SIVA1 SKIL SLC25A5 SLC35F6 SMAD3 SNAI1 SNAI2 SNW1 SOD1 SOD2 SORT1 SP100 SRC SRPX SST SSTR3 STK11 STK24 STK25 STK3 STK4 STRADB STX4 STYXL1 SYVN1 TAF9 TAF9B TCF7L2 TERT TFDP1 TFDP2 TFPT TGFB1 TGFB2 TGFBR1 THBS1 TICAM1 TICAM2 TIMM50 TIMP3 TLR3 TLR4 TM2D1 TMBIM1 TMBIM6 TMC8 TMEM102 TMEM109 TMEM117 TMEM14A TMEM161A TNF TNFAIP3 TNFRSF10A TNFRSF10B TNFRSF10C TNFRSF12A TNFRSF1A TNFRSF1B TNFRSF25 TNFSF10 TNFSF12 TOPORS TP53 TP53BP2 TP63 TP73 TPD52L1 TPT1 TRADD TRAF1 TRAF2 TRAF7 TRAP1 TRIAP1 TRIB3 TRIM32 TRIM39 TXNDC12 TYROBP UACA UBB UBE2K UBE4B UBQLN1 UMOD UNC5B URI1 USP28 USP47 VDAC2 VNN1 WDR35 WNT4 WWOX XBP1 YAP1 YBX3 YWHAB YWHAE YWHAG YWHAH YWHAQ YWHAZ ZC3HC1 ZDHHC3 ZMYND11 ZNF205 ZNF385A ZNF385B ZNF622 ZSWIM2
Column: peerj-12-17690-s004.xlsx-Sheet1-Apoptosis

Genes (351): AIM2 BAK1 BAX CASP1 CASP3 CASP4 CASP5 CASP6 CASP8 CASP9 CHMP2A CHMP2B CHMP3 CHMP4A CHMP4B CHMP4C CHMP6 CHMP7 CYCS ELANE ERCC4 ERN1 EXOC1 EXOC4 EXOC7 EXOC8 FBXL2 FBXO7 FBXW7 FEZ1 FEZ2 FLCN FOXK1 FOXK2 FOXO1 FOXO3 FTH1 FTL FYCO1 FZD5 GAPDH GATA4 GBA1 GFAP GNAI3 GOLGA2 GPR137 GPR137B GPSM1 GPX4 GSDMA GSDMB GSDMC GSDMD GSDME GSK3A GSK3B GZMB HAX1 HDAC6 HERC1 HGF HIF1A HMGB1 HMOX1 HSP90AA1 HSPA8 HSPB1 HSPB8 HTR2B HTRA2 HTT HUWE1 IFI16 IFNG IKBKG IL10 IL10RA IL18 IL1A IL1B IL4 IL6 IRF1 IRF2 IRGM ITPR1 KAT5 KAT8 KDM4A KDR KEAP1 KIF25 KLHL22 KLHL3 LACRT LAMP1 LAMP2 LAMP3 LAMTOR1 LAMTOR2 LAMTOR3 LAMTOR4 LAMTOR5 LARP1 LEP LEPR LGALS8 LRRK2 LRSAM1 LZTS1 MAP1LC3A MAP1LC3B MAP1LC3C MAP3K7 MAPK15 MAPK3 MAPK8 MAPT MCL1 MEFV MET MFN2 MFSD8 MID2 MLST8 MT1G MT3 MTCL1 MTCL2 MTCL3 MTDH MTM1 MTMR3 MTMR4 MTMR8 MTMR9 MTOR NCOA4 NEDD4 NFE2L2 NFS1 NLRC4 NLRP1 NLRP2 NLRP3 NLRP6 NLRP7 NOD1 NOD2 NOX1 NPC1 NPRL2 NQO1 NRBP2 NUPR1 OPTN ORMDL3 OSBPL7 OTUB1 PAFAH1B2 PARK7 PCBP1 PCBP2 PEBP1 PGD PHB2 PHF23 PHKG2 PIK3C2A PIK3C3 PIK3CA PIK3CB PIK3R2 PIM2 PINK1 PIP4K2A PIP4K2B PIP4K2C PJVK PLCG1 PLEKHF1 PLK2 PLK3 POLDIP2 PRKAA1 PRKAA2 PRKAB1 PRKAB2 PRKACA PRKAG1 PRKAG2 PRKAG3 PRKD1 PRKN PRNP PROM2 PSAP PTGS2 PTPN22 PYCARD QSOX1 RAB39B RAB3GAP1 RAB3GAP2 RAB7A RAB8A RALB RASIP1 RB1CC1 RETREG1 RETREG3 RHEB RIPK2 RMC1 RNF152 RNF41 RNF5 ROCK1 RPL8 RPTOR RRAGA RRAGB RRAGC RRAGD RUBCN RUFY4 SAT1 SAT2 SCAF11 SCFD1 SCOC SEC22B SESN1 SESN2 SESN3 SH3BP4 SH3GLB1 SIRT1 SIRT2 SLC11A2 SLC1A5 SLC38A9 SLC39A14 SLC39A8 SLC3A2 SLC40A1 SLC7A11 SMCR8 SMG1 SNCA SNRNP70 SNX32 SNX5 SNX6 SPTLC1 SPTLC2 SQLE SQSTM1 SREBF1 SREBF2 STAT3 STBD1 STEAP3 STING1 STK11 STUB1 SUPT5H SVIP SYNPO2 TAB2 TAB3 TBC1D14 TBC1D25 TBK1 TEX264 TF TFEB TFRC TICAM1 TIGAR TIRAP TLK2 TMEM150A TMEM150B TMEM150C TMEM39A TMEM39B TMEM59 TNF TOMM7 TP53 TP53INP1 TP53INP2 TP63 TPCN1 TPCN2 TREM2 TRIB3 TRIM13 TRIM14 TRIM21 TRIM22 TRIM27 TRIM34 TRIM38 TRIM5 TRIM6 TRIM65 TRIM68 TRIM8 TRIML1 TRIML2 TSC1 TSC2 TSPO UBA5 UBQLN1 UBQLN2 UBQLN4 UCHL1 UFC1 UFL1 UFM1 ULK1 USP10 USP13 USP30 USP33 USP36 UVRAG VDAC1 VDAC2 VDAC3 VPS13C VPS13D VPS26A VPS26B VPS35 WAC WASHC1 WDFY3 WDR24 WDR41 WDR6 WDR81 WIPI2 ZC3H12A ZEB1 ZKSCAN3 ZMPSTE24
Column: peerj-12-17690-s004.xlsx-Sheet1-Pyroptosis

Genes (215): ABCC1 ACACA ACO1 ACSF2 ACSL1 ACSL3 ACSL4 ACSL5 ACSL6 AIFM2 AKR1C1 AKR1C2 AKR1C3 ALOX12 ALOX15 ALOX5 ATG5 ATG7 ATP5MC3 BACH1 BIRC2 BIRC3 CARS1 CASP3 CBS CD44 CDC37 CDK5 CDK5R1 CHAC1 CHMP4A CHMP4B CHMP4C CISD1 CISD2 CLEC16A CLN3 CLU CP CPTP CRYAB CS CSNK2A2 CTSA CTTN CYBB DAP DAPK1 DAPK2 DAPK3 DAPL1 DCN DDIT3 DDRGK1 DEPDC5 DEPP1 DHRSX DNM1L DPP4 DRAM1 DRAM2 EEF1A1 EEF1A2 EIF2AK2 EIF2AK4 EIF4G1 EIF4G2 ELAPOR1 EMC2 EP300 EPM2A FADS2 FAF1 FANCD2 FDFT1 FTH1 FTL FTMT G6PD GCLC GCLM GGA2 GGA3 GLA GLB1 GLS2 GM2A GNPTAB GNPTG GNS GOT1 GPX4 GSS GUSB HDAC6 HEXA HEXB HGS HGSNAT HMGCR HMOX1 HPS6 HSBP1 HSPA8 HSPB1 HYAL1 IDS IDUA IGF2R IL13 IL13RA2 IL4 IL4R IREB2 KEAP1 KIF1B KIT KXD1 LAMP1 LAMP2 LAMP3 LAMTOR1 LAPTM4A LAPTM4B LAPTM5 LAT LAT2 LGALS9 LGMN LIPA LPCAT3 LRRK2 LYN M6PR MAN2B1 MANBA MAP1LC3A MAP6 MCOLN1 MFSD8 MILR1 MRGPRX2 MT3 MYH9 NAGA NAGLU NAGPA NAPSA NCOA4 NDEL1 NEDD4 NEU1 NPC1 NPC2 NR4A3 PARP1 PDPK1 PGAM5 PIK3C3 PIK3CD PIK3CG PIP4K2A PIP4K2B PIP4P1 PLA2G15 PLA2G3 PLA2G4A PLEKHM1 PLEKHM2 PPT1 PPT2 PSAP PSAPL1 PTGDR PTGDS RAB34 RAB3A RAB7A RAC2 RUBCNL S100A13 SCARB2 SGSH SHARPIN SLC11A1 SLC11A2 SLC17A5 SMPD1 SNAP23 SNAPIN SNX16 SNX4 SORL1 SORT1 SPAG9 SPATA2 SPHK2 SQSTM1 STXBP1 STXBP2 SUMF1 SYK SYTL4 TCIRG1 TFEB TMEM106B TPP1 UNC13D USP21 VAMP7 VAMP8 VPS33A VPS33B VPS4A ZFYVE16
Column: peerj-12-17690-s004.xlsx-Sheet1-Ferroptosis

Genes (98): ABL1 ABL2 ACER2 ADRA1A ADRB2 AKT1 AMBRA1 ATF6 ATG101 ATG13 ATG14 ATG2A ATG2B ATG5 ATG7 ATM ATP13A2 ATP6V0A1 ATP6V0A2 ATP6V0B ATP6V0C ATP6V0D1 ATP6V0D2 ATP6V0E1 ATP6V0E2 ATP6V1A ATP6V1B1 ATP6V1B2 ATP6V1C1 ATP6V1C2 ATP6V1D ATP6V1E1 ATP6V1E2 ATP6V1G1 ATP6V1G2 ATP6V1H AUP1 BAD BAG3 BCL2 BCL2L11 BECN1 BMF BNIP3 BNIP3L BOK C9orf72 CALCOCO2 CAMKK2 CAPN1 CAPNS1 CASP1 CHMP1A CHMP2A CHMP2B CHMP4A CHMP4B CHMP5 CHMP6 CHMP7 FLCN FOXF1 FTH1 FTL FUCA1 GAA GAB2 GALC GALNS GATA2 GBA1 GCC2 GGA1 HMGB1 IL33 JAK1 JAK3 MLKL NLRP3 PYCARD RBCK1 RNF31 SMPD1 SQSTM1 STAT1 STAT2 STAT4 STAT5A STAT5B STAT6 TLR4 TNFAIP3 TRAF5 TYK2 VDAC2 VDAC3 VPS4A ZBP1
Column: peerj-12-17690-s004.xlsx-Sheet1-Autophagy

Genes (83): AIFM1 ALOX15 BAX BCL2 BID CAMK2B CAPN1 CAPN2 CASP1 CASP8 CD68 CD84 CFLAR CHGA CLN3 CLN5 CLNK CLTA CLTB CLTC CLTCL1 CLU CPLX2 CTNS CTSA CTSB CTSC CTSD CTSE CTSF CTSG CTSH CTSK CTSL CTSO CTSS CTSV CTSW CTSZ CYLD DEF8 DNASE2 DNASE2B ENTPD4 FADD FAS FASLG FER FES FGR FTH1 GLUD1 GLUD2 HSP90AA1 IFNAR1 IFNAR2 IFNB1 IFNG IFNGR1 IFNGR2 IL1A IL1B IRF9 JAK2 MAPK8 PPIA PPID RIPK1 RIPK3 STAT3 TICAM1 TLR3 TNF TNFRSF10A TNFRSF10B TNFRSF1A TNFSF10 TRADD TRAF2 TRPM7 TSLIG3A VDAC1 XIAP
Column: peerj-12-17690-s004.xlsx-Sheet1-Necroptosis

Genes (52): AP3D1 AP3M1 AP3M2 AP3S1 AP3S2 AP4B1 AP4E1 AP4M1 AP4S1 ARF1 ARL8B ARSA ARSB ARSG ASAH1 ATP10B ATP13A2 ATP6AP1 ATP6V0A1 ATP6V0A2 ATP6V0A4 ATP6V0B ATP6V0C ATP6V0D1 ATP6V0D2 ATP6V1H ATP7A ATP7B BLK BLOC1S1 BLOC1S2 BORCS5 BORCS6 BTK CBL CD164 CD300A CD63 CDKN2A DLAT DLD FDX1 FERRY3 GCSH GLS LIAS LIPT1 MTF1 PDHA1 PDHB SLC31A1 UVRAG
Column: peerj-12-17690-s004.xlsx-Sheet1-Cuproptosis

Genes (9): ADPRS AIFM1 AP3B2 HSPA1A MIF OGG1 RHOA RNF146 RUBCN
Column: peerj-12-17690-s004.xlsx-Sheet1-Parthanatos

Genes (13): AP1M2 AP1S1 AP1S2 AP1S3 AP3B1 ATG5 ATG7 BECN1 CDC42 CDH1 CTNNA1 CYBB MYH14
Column: peerj-12-17690-s004.xlsx-Sheet1-Entotic_cell_death

Genes (8): AP1M1 CAMP ELANE MIA MMP1 MPO PADI4 SLC8A1
Column: peerj-12-17690-s004.xlsx-Sheet1-Netotic_cell_death

Genes (8): ABCA2 ABCB9 ACP2 ACP5 ADGRE2 AGA AP1B1 AP1G1
Column: peerj-12-17690-s004.xlsx-Sheet1-Lysosome-dependent_cell_death

Genes (6): CA9 CHUK IKBKB IKBKG NFKB1 RELA
Column: peerj-12-17690-s004.xlsx-Sheet1-Alkaliptosis

Paper: PMC11246021
